Gene lists read by software from the paper's tables and supplementary files (Rummagene). Names were converted to human gene symbols, whatever the organism studied; row order is not kept.

Genes (12): ALPL CLCN5 CYP27B1 CYP2R1 DMP1 ENPP1 FAH FAM20C FGF23 FGFR1 SLC34A3 VDR
Column: JBMR-37-202-s001.xlsx-Supplemental_Table_2-Unnamed_0
Caption: addition, 49 PHEX VUS were detected in 50 individuals (6.0%) (Fig. 1, Supplemental Table **S1**)  Supplemental Tables S1–S3  Click here for additional data file

Paper: PMC9298723
